Source: Rummagene, which extracts columns of genes from supplementary tables. Genes are given as human symbols even where the study used another organism, and not in the table's order.

Genes (10): CEP290, CFAP418, INPP5E, KIF7, MKKS, OFD1, TMEM67, TRIM32, VPS13B, WDPCP
Column: fgene-15-1419025.nxml-TABLE_1-Genes

Paper: PMC11291329
